Paper: PMC6635409 (part 2 of 2)
Source: Rummagene, which extracts columns of genes from supplementary tables. Genes are given as human symbols even where the study used another organism, and not in the table's order.

Column: 41467_2019_10920_MOESM13_ESM.xlsx-Figure_3d-Unnamed_2
Caption: microarray data reported in this paper is GEO: GSE105445. The source data underlying Figs. **2**  Source Data
Genes (10): ERBB4, ERBB3, EPHA1, ERBB2, MUC1, EPHB4, EPHB2, EPHB3, CD247, TLR4

Column: 41467_2019_10920_MOESM13_ESM.xlsx-Figure_4c-Unnamed_1
Caption: microarray data reported in this paper is GEO: GSE105445. The source data underlying Figs. **2**  Source Data
Genes (51): CCNB2, CDC45, AURKB, MAD2L2, MCM7, ORC6, MCM6, CDC6, AURKA, CDKN2A, CCNA2, E2F2, CCNE2, MAD2L1, TTK, RBL1, BUB1B, HDAC1, CDK1, ORC1, CDC20, CDC7, MELK, ESPL1, CCNE1, SFN, CDKN2D, CHEK1, SLC16A7, SMC1B, CDK4, E2F1, MCM4, CDC25A, PLK1, CHEK2, PKMYT1, ECE2, MCM2, DBF4, BUB1, CCNB1, E2F3, CDC25C, PTTG1, MCM5, MCM3, ABL1, PCNA, CDK2, CDC14B

Column: 41467_2019_10920_MOESM13_ESM.xlsx-Figure_4e-Unnamed_1
Caption: microarray data reported in this paper is GEO: GSE105445. The source data underlying Figs. **2**  Source Data
Genes (20): SLC1A1, EPHA4, CD40, GABBR1, IFNGR1, ITGAV, SELPLG, EPHA7, JTB, SLMAP, IL2RG, LSR, GRIN2A, ITGB1, KCNH5, BTN1A1, IFNAR1, CX3CL1, NTRK2, SLC16A7

Column: 41467_2019_10920_MOESM13_ESM.xlsx-Supplementary_Figure_30a-Unnamed_6
Caption: microarray data reported in this paper is GEO: GSE105445. The source data underlying Figs. **2**  Source Data
Genes (5): CSNK1D, ERBB3, ABCB1, SRC, APP

Column: 41467_2019_10920_MOESM13_ESM.xlsx-Supplementary_Figure_30a-Unnamed_11
Caption: microarray data reported in this paper is GEO: GSE105445. The source data underlying Figs. **2**  Source Data
Genes (5): COPS6, SFN, PLK1, ERBB4, YWHAG

Column: 41467_2019_10920_MOESM13_ESM.xlsx-Supplementary_Figure_31f-Unnamed_1
Caption: microarray data reported in this paper is GEO: GSE105445. The source data underlying Figs. **2**  Source Data
Genes (19): SFN, INSR, ERBB3, CSNK1D, SRC, YWHAB, YWHAH, PLK1, HCK, ERBB2, ATXN1, FYN, ABCB1, ERBB4, CAV1, EGFR, COPS6, APP, YWHAG

Column: 41467_2019_10920_MOESM4_ESM.xlsx-2_594_membrane_protein_list-Unnamed_2
Caption: CaMPNets, we first collected, curated, and integrated three data sets for 2594 MPs (Fig. **1**)  Supplementary Data 1
Genes (2460): SLC4A1, CNGA1, NECTIN4, OR5H6, COL13A1, DSC1, SYT8, TRPC4, SLCO4A1, TNF, TLR2, ACVR2B, OR5H2, TMEM150A, OR5AN1, SLC39A3, OR10P1, HTR5A, MILR1, OR1G1, CD34, CLDN12, JPH4, OR6C6, OR1L4, SGCE, P2RY8, CD99L2, GDPD2, GPR171, PSEN1, SUCNR1, OR5J2, ADCY6, PCDHGA12, OR52B6, FZD5, OR6F1, SLAMF1, TNFRSF25, NRCAM, OR8U1, OR6P1, GJA4, OR4D1, OR2G2, MRGPRX4, OR5P3, GPR37, HRH2, CDH3, ACSL6, FZD8, OR4K14, NPC1, OR1L3, IL9R, OR7D2, KCNK7, UPK3A, PLB1, GPR161, PCDH11Y, ABCA4, GPR18, PCDHA12, RYR2, ABCC9, OR6N2, GPR4, OR5D16, KCNE1, KCNJ15, SLC1A4, GRM7, SLCO1A2, OR5W2, ADGRG2, IL2RB, ELAPOR1, CDHR4, CD46, EPHA8, OR2L3, ADAM9, LTB4R2, PCDHGB3, ICAM4, CD36, SLC5A7, SLC4A3, SLC19A1, SLC18A3, ADCY5, ADAM8, DAG1, OR4X1, SLC47A1, ESYT2, OR10G8, OR10A6, ADGRG6, SIGLEC7, NCSTN, PDGFRA, SLC7A9, OR4F5, GPR35, JAM2, OR8K3, ROBO1, OR2M5, CLCN2, ITGA5, SLC7A3, ADCY9, ADGRD2, OR5A1, OR4D6, SLC6A12, ATP2B4, NRP1, LINGO1, DUOXA1, IFNLR1, CTLA4, EFNB1, FZD6, AQP7, GPR101, OR4L1, SLC16A5, OR2M7, OR8B2, OR51T1, OR4E1, LRP1, HLA-G, P2RY14, VIPR2, OR10G6, OR5D13, CLDN18, ADGRE2, IGFLR1, IL6R, ADGRG1, GPR146, ACVR1C, KCNJ8, PTGER4, ITPR3, EPCAM, CHRNA3, APLP1, BTN2A1, PKDREJ, OR5M9, OR10R2, PIGY, S1PR5, OR51I1, GPR179, CD47, OR2B3, EDNRA, ANO1, ATP1A4, ANO8, GJA3, GPR34, CD8A, PCDH9, TLR5, MFAP3, OR5AP2, FFAR1, COL25A1, TMC1, CLDN20, SLC6A14, CLDN1, GPRC6A, KCNH6, KCNS2, DSG1, GPR15, PTPRS, AGTR1, IL31RA, GPNMB, OR4C15, TYROBP, DSG4, RTP2, PILRA, EBAG9, CSMD3, SLC29A4, ATRN, OPN1MW, SLC7A11, CD28, PLXND1, TLR3, SEMA6B, OR1B1, OR4P4, TSPAN12, OR4F6, VANGL2, ADGRE3, UPK1A, GPR87, ABCB4, CA12, KTN1, TTYH3, GPR153, NCR1, HCAR2, ABCG4, NOTCH4, CD58, FLVCR1, SLC51B, LDLR, EPHB3, PLSCR1, MFAP3L, IFITM3, OR1J2, OR14C36, UPK3B, CXCR3, CLCNKB, TSPAN31, OR1J4, CLEC7A, IL23R, GPA33, IL12RB2, CLEC12A, CD3G, CASR, OR5K1, SLC11A1, COL23A1, TMPRSS9, CDH5, SLCO3A1, CHRNB2, CSMD2, OR3A1, SLCO1B1, GPR27, GABRA3, PTPRC, OR11A1, OR13F1, SLC22A8, MC2R, OR10D3, SLC26A5, DAGLB, KCNE2, TNFRSF4, SLC30A8, FAT2, OR52I1, C5AR1, OR8U3, CA9, CEACAM4, CACNA1E, IFITM10, EPHA10, OR1D4, LY6G6F, PANX1, DNER, ADGRF3, ATP1A2, ADGRG4, SLC17A7, OR52D1, LRP12, GRIA1, ICOS, SLC2A6, MRGPRX2, OR5K3, SEMA4A, ZDHHC5, PRRT2, TRPM7, SLC2A2, GRIA4, SSPN, OR2L5, GLRA1, GP1BB, MLANA, ADAM29, DRD4, FLT4, HLA-DMB, OCLN, BMPR2, RHOT2, GPR21, ASIC4, ROM1, OR2D2, STIM1, CNTNAP3, PROKR1, ITGA6, OR4D9, ADGRF5, AJAP1, OR13A1, SLC12A1, GJA10, SLC9A1, HLA-DOA, HS6ST1, KCNK16, OR2Y1, LAIR1, MADCAM1, OR2T10, OR52A5, OR5AS1, EPHA2, AQP3, OR2T4, IL10RA, MMP24, BST2, CD79A, TP53I13, OR10C1, LMBR1L, DMPK, PODXL, CHRNA9, AVPR1B, SLC6A9, MAL2, VMP1, DUOX1, GPR148, EMCN, SLC52A3, OR5H1, SPN, CADM2, PTPRT, SLC1A1, PTCH1, PCDHGB1, GPR88, OR1N1, FCRL1, TAS2R16, RHOT1, ENTPD8, KCNJ18, OR4C3, GGTA1, FZD10, OR8G5, GPR173, MLNR, SEMA4G, BSG, PCDHA7, IL4R, CD8B2, VTCN1, TAAR6, PMEL, PLXDC1, TMPRSS11F, OR52N5, KCNJ16, GABRA1, ASIC3, FCER1A, CLDN10, CD53, IGF2R, IL2RG, OR52N1, ORAI1, AMHR2, RHCG, GGT5, OR2D3, ST3GAL5, OR2T2, LIFR, OR10H1, NCR3, CLEC12B, HTR7, ROBO2, CEACAM1, TUSC3, IL12RB1, MEGF11, P2RX5, GPR156, KCNG4, DRD3, SLC34A2, GYPE, GPR45, OR5T3, PTPRD, ITGAX, CD93, IL1RAP, P2RX3, GRM1, PCDHB5, HTR2C, TNFSF10, KITLG, ITGA10, SLC2A4, KIR2DL3, SLC1A3, UNC5C, OR2AP1, GPR83, SLC39A6, OR1J1, SLC26A2, CD300LF, HTR1F, HTR6, ADGRB2, CHRNE, NOTCH3, IL33R, TAPBPL, OR9Q2, IL36R, TAS2R43, OR5H14, PEAR1, HTR4, OR56B4, OR5B3, OR6M1, KCND2, HLA-DRB5, SLC12A4, UTS2R, CXCR2, PCDH1, GABRP, TFR2, OR5B2, ADRA2A, KLRF1, OR10J4, GRPR, MUC21, MME, NECTIN3, JAG2, SLC6A19, TRPA1, PKHD1, GPR162, NLGN2, GPR132, LILRB2, HLA-B, MUC16, GABRG2, EPHA5, OR7G3, OR4F17, P2RY6, OR2T8, ATP4B, JTB, STX2, ATP11A, TSHR, NPY5R, OR2A2, NRG1, OR6B3, ADCY7, GAL3ST1, NPBWR1, OR52E4, ACKR5, CDON, SGMS2, ADRB2, OR52R1, GPER1, SLC27A1, ANTXR1, PLXNA1, ANO4, CDHR2, ADRA2C, SLC5A11, OR6C3, CD180, KCNJ5, OR11G2, OR51D1, CRB2, SGCD, CD96, SLC22A5, GABRA6, CACNA1F, OR5AK2, SLC16A8, OR2A14, GALR1, ATRAID, IFITM5, ZACN, CHL1, HLA-DRB3, ACVR1, SELP, PTPRA, OR2AG1, OR4A16, OR10AG1, SLC6A5, EPGN, CSF1, PCDHB15, CLCA2, ALK, CD19, OR51B5, CD200, GPR33, OR8J1, CNIH2, LGR6, CLEC2D, FCRL5, DDR2, CRB1, AQP2, CACNA1D, PTPRR, NRG4, TAS1R1, CCR3, GRIK3, CCKBR, SLC44A1, TSPAN7, NFAM1, CLDN19, TMPRSS5, SLC16A2, HLA-DOB, CD79B, GPR142, FLT3LG, KCNH2, GALR2, OR4K13, GPBAR1, CD274, OR1L8, GLDN, KLRC1, CNTNAP2, PECAM1, CCR8, RNF43, SLC22A14, GPR152, OR7C2, GPR6, ITGAD, PLXNB2, IL5RA, HRH3, OR5P2, ADCY2, CLDN23, PTPRN2, CSF3R, PCDHB10, OR4K5, OR2T7, PLXNB1, FASLG, SIGLEC15, LPAR3, CD151, LNPEP, OR10S1, GJE1, PCDHB8, OR10J5, KCNF1, GHSR, PCDHB4, SLC46A2, LSR, GGT7, LAMP5, GPR183, TRPM5, TRPM6, ATP11C, CFTR, NPR2, GRIK5, TMEFF1, NCAM1, ABCC8, HCN4, ANPEP, SLC8A2, ZP4, CDH11, OR5A2, CAV3, THBD, OR8J3, OR1C1, SLC24A1, SCN2A, OR4C5, OR1L6, HLA-A, OR10H5, TNFRSF8, GRIN3B, AXL, CCR10, PCDHGA11, GPR137B, PCDH8, NECTIN2, ITGA4, STOM, ITGB6, SYT6, CDH19, OR8K5, NECTIN1, SYPL1, GPR42, IFNGR1, NTRK1, SLC6A4, PCDHA10, OR1A1, ZAN, TRHDE, SCN5A, CKAP4, SLC28A3, PAQR7, SDC1, OR4D5, OR10G9, OR13C3, LRRTM4, SCARB1, SLC16A6, HRH1, CD244, CLEC10A, HEPH, PTPRJ, MYOF, VAMP5, GJA8, ANO3, KCNC1, SLC39A5, TSPAN4, RET, SLAMF6, CRHR2, CLDN22, GRM5, SIGLEC9, SLC6A18, KCNJ9, FAM168B, ABCC1, PCDH17, EREG, PCDHB1, GRIN3A, ACKR3, ANO2, SDC4, GRIN2B, ADCY1, SIGLEC14, ATP1B3, OR8K1, CD300A, KCNA4, ROS1, PLXNC1, CD2, FSHR, PMEPA1, KIR2DS3, GCGR, CHRNB3, NMUR2, OR13J1, SEMA6D, S1PR3, HCN3, CD74, OR14K1, ASIC2, TNFRSF1B, CHRNA10, OR6B1, TPO, GPR139, KCNK3, CD44, OR5M1, HAS3, DRD2, SI, JPH1, B4GALNT1, MARVELD2, PRLR, PHEX, TMEM204, EFNB2, GP6, M6PR, PCDHGB4, OR4C16, HLA-DRB1, GFRAL, TAAR9, KCNT1, OR5H15, LILRA1, GPR75, TNFRSF12A, OR8U9, JPH3, MUC12, ANO7, OR52W1, HTR1D, GHRHR, CHRNA7, RAMP1, KLB, PCDH19, GPRC5D, TMEM59, OR4D11, SEMA4C, KIR2DL1, OR51G1, SLC2A10, SLC24A4, L1CAM, GJA5, OR7G2, ATP6V0A2, CD5, IL17RD, FCER1G, OR52E5, SCN4A, OR10A3, SIRPG, MAGT1, CD3E, OR8H2, ANO10, OR6T1, OR2W1, FGFR1, GALR3, CHRM3, PCDHB2, IGSF5, NRXN3, OR2T5, ENPP1, GPRC5B, TRPM8, TMPRSS6, CHRM2, LRP2, IL10RB, GRM4, OXTR, TRPC5, STEAP3, IL17RC, FZD1, GJD4, CDHR5, GGT1, PRRT1, LIM2, SLC38A4, IL27RA, MAG, NPHS1, HLA-DRB4, OR5F1, SLC4A10, MR1, TMEM102, ATP8A1, ASAH2, NKAIN1, LRRTM2, KCNK13, TIGIT, IRAG2, CD1A, OR1M1, OR7C1, SLC6A1, PROCR, FCRL3, OR4C13, ATP10D, ERBB4, SELL, ADRB3, OR5AL1, OR10H2, OR2V1, OR13H1, TNFSF18, SLC34A3, NAALADL1, OR51A2, OR8G1, CD80, LRFN2, BEST2, SCN3A, ADGRL2, OR1E2, AVPR2, TMEM219, IFITM2, EPHA1, CLDN24, CD68, RYK, OR6J1, EGF, TNFSF11, KDR, OR2AE1, CD1C, CABP7, PTGIR, HS3ST3B1, SLC11A2, GPR143, SGCA, HTR3C, GPR158, GPR119, CSPG4, OR4C45, TRPV6, MTNR1A, ITGB8, OR2T12, GRM8, OR8U8, NALCN, STING1, STX1B, OR52H1, STRA6, SLC2A3, SLC5A2, SLAMF7, OR2AJ1, KCNS1, SCAMP5, PCDHGA9, MEP1B, OR52E6, TLR7, OR52K2, HRH4, VCAM1, CATSPER2, CD3D, BTN3A3, ICAM2, HTR2B, CLCN3, CELSR3, ADAM23, PLXNB3, SLC10A2, RYR1, ZP1, JPH2, OR6S1, FLT3, NPFFR2, ERBB3, CD6, CYBB, GP9, LILRB4, TNFRSF21, MSR1, TYRO3, CD4, ERVW-1, CDH10, NFASC, OR2K2, PLXNA4, SLC13A3, LILRB3, LRP8, KCNB1, HCAR1, TNFSF13B, CACNG4, OR4K2, LRFN1, MTDH, STIM2, PLGRKT, FAP, CLDN14, PCDHA4, OR11L1, CD99, IGDCC4, GJB2, PCDHGA1, ADGRA2, TREM2, ITGA2, OR4A5, KCNA2, SLC12A6, OR1D5, OR5D14, GRIN1, BAMBI, OR2J1, KCNA5, RELT, OR11H12, NINJ2, GRIN2C, ITGB1, HLA-DPA1, XCR1, NMUR1, SLC19A2, PCDHA1, TRPM1, CD33, CDH17, LPAR1, SYT13, TNFRSF14, SEMA4F, ENTPD1, OR2T1, ICAM5, CD1D, OLR1, CALHM1, BMPR1B, GJC1, OR56A1, ADCY4, SLC26A4, OR1S1, STX4, MET, SLC18A2, PCDHAC1, KCNC3, SLC38A5, VAMP8, PILRB, TGFBR1, CSF2RB, MAL, CRB3, MC1R, IL6ST, NRG3, OR1F1, ACVR2A, SERINC1, FXYD4, NTRK2, OR13C2, KCNK10, CD200R1, TRABD2B, LRRC4, STAB2, OPN3, LTK, OR14A16, FCRL2, CMKLR2, PCDHGB2, PMP22, B4GALT1, APP, EVC2, CCR4, ECE1, GP5, FCGRT, CLCNKA, SMPD3, KL, EDAR, HTR1B, ADCY8, PLPP3, SLC10A6, HAS1, DCSTAMP, P2RY2, GABRA5, OR7A5, OR6V1, HTR1A, JAG1, FLRT3, ASIC1, MPZ, PTPRN, S1PR4, CHRM4, SLC44A2, TRPV1, TMBIM6, IFNAR2, SLC5A12, OR5AC2, GSG1L, OR4K15, SLC20A1, TAAR2, FAT3, P2RY4, OR12D3, GJC3, MMP15, TNFRSF1A, LPAR5, LIME1, BMPR1A, GABBR2, ADAM7, SYNE2, IL1RAPL1, GABRE, VLDLR, PCDHB9, MUSK, PAM, PTPRU, OR4F21, OR7A17, GABRR3, RHBDF2, PRRG2, OR10A2, TAS1R3, OR52N4, BOC, HCN2, PLVAP, SLC36A1, GYPA, OR2T11, SYT11, PCDH12, FOLH1, ACE2, OR6Q1, SLC38A1, RAET1G, TGOLN2, P2RY1, OR56B1, OR2A4, SLCO4C1, SSTR3, CX3CR1, NEO1, KIR2DL4, CD70, OR52K1, SLC23A2, CXCR6, OR6C4, GPR32, GLRA2, OR2T33, SLC5A1, VAMP2, PCDHA2, NPBWR2, SLC1A6, BTN1A1, P2RY11, ESYT3, CCR5, TMEM25, CLCN1, HCN1, CA14, NIPA1, OR51B2, OR2AG2, PTGFR, EPHB6, MC3R, GPR149, MAS1L, RAMP2, AQP9, THSD7A, CLSTN1, CADM3, GABRA4, AQP6, NPTN, OR52P1, OR10A7, IGSF9B, SLC5A10, NPHS2, OR52B2, TNFRSF13B, TENM1, CDH15, KIR2DL2, KCNMA1, SLC5A8, MCHR2, CRLF2, TREML2, TNFSF9, OR2T27, APCDD1, OR8D4, GPR78, OR2J2, PTGER3, OR51F2, SLC38A2, F2RL3, MPZL2, EPHB2, OR6B2, RXFP4, SLC16A12, PCDHB12, GABBR1, AQP5, OR10Q1, CACNA1A, PODXL2, FPR1, CD8B, OR4Q3, NPR1, CDH8, OR2T3, GRIN2D, ACKR1, CNR1, PLXNA3, ATP2B2, LAG3, FZD4, OR1D2, CNST, KCNK1, SLC9A2, PAG1, CDH2, OR8H3, OXER1, GPR55, TLR4, OR4C11, KLRG1, IL17RA, MRC1, SLC46A1, BEST3, KCNK6, XG, NTRK3, PDCD1, KCNG2, TM9SF2, OR4C12, KCNH8, OR2M3, ITGA8, ITGB2, SGMS1, CT83, OR10G7, OR7G1, FNDC5, OR13C9, KCND1, GPR50, PCDHGA7, PTGDR, JAML, CTNS, MRGPRG, CLDN2, GYPC, SHISA9, PSEN2, SLC33A1, SCN4B, KCNU1, LHCGR, CSF1R, ACVR1B, PROM2, FCGR2B, KCNJ14, TMEM8B, STX3, FCAMR, SLC6A6, EQTN, DUOX2, EVC, OR10G3, OR6C75, LEPR, TMEM123, CNNM2, NPR3, HTR2A, OR2AK2, SLC26A11, PCDHB14, LAMP1, MEGF10, GPR39, F2RL2, KCNJ3, ADGRG5, SCTR, SLC2A7, OR52N2, OR10A4, SLC15A1, KCNV1, OR51L1, SCNN1D, OR3A3, SCARB2, IGSF9, BACE1, PCDHA6, CMKLR1, KCNJ12, BEST4, SLC30A1, HLA-DQB1, PRR7, STBD1, GPR3, CLEC4A, NPSR1, FCGR2C, SLC4A11, OR1Q1, TRAT1, CHRM1, GPR63, TPBG, SLC6A17, KCNMB1, PTH2R, TRPV2, OR2G3, OR5L1, NOX3, TACR3, CX3CL1, LDLRAD3, LRRTM1, CLPTM1, HTR3B, PIGR, CD209, OR51G2, CATSPERG, CHRNB1, HBEGF, GABRG1, RRH, IL11RA, OR2T6, IGDCC3, ADGRG3, OR6C65, SLC24A5, SLC2A12, TM4SF1, DLK1, OR6C74, FLRT2, CDH26, ECSCR, OR2A5, MC5R, OR4C46, SLC12A7, PCDHGB5, EDNRB, ATP6V0A4, FFAR4, FCRL4, SSTR5, IL2RA, LRRC52, OR2I1, SEZ6, CNNM4, SEMA6A, OR4F15, HFE, SLC26A6, SLC32A1, LRP6, FCAR, SLC16A13, CCR6, SDC3, ADORA3, CD83, FGFR4, MRGPRD, CHRND, TNFSF15, MOG, LCT, OR10A5, SLC47A2, VN1R1, LRRC32, OR2B2, VSIG2, TAP1, TRPV4, TENM2, DDR1, ITGA3, OR11H2, CLN3, SLC44A4, KCNQ4, SLC29A1, CDH12, SCNN1A, PCDHGA10, CD101, OR51Q1, SLCO5A1, CD63, GPR17, OR4F3, OR2B6, ERLIN2, TMED10, SLC16A4, OR52E2, PCDHA9, ADORA1, OR11H4, OR56A3, OR2M4, GPRC5A, SLC71A1, CLEC2B, STOML3, AVPR1A, CNR2, GRM6, PCDHA13, SLCO1C1, ALG10B, PKD1, ATP7A, LRRN3, OR5B12, KLRC2, DRD1, LY75, CDH24, CHRNA4, OR2C3, GJB1, TGFBR3, CHRNA1, ADRA1D, OR2H2, TNFRSF18, NRG2, CACNA2D2, TTYH2, PLPP1, CLEC4M, OR5M8, CRHR1, FADS2, SLC4A2, OR2B8, GRIA2, EDA, OR52A1, ECEL1, KEL, SLC12A2, ANO6, IFNAR1, CNIH3, FLRT1, KCNH5, ATP2A2, EPHB4, CR2, OR2W3, PCDHB7, CR1, CELSR1, SEZ6L2, GJB6, CLEC1A, CALN1, BFAR, OR6N1, SLC2A1, RAET1E, ITGA9, STS, TACR2, ZNRF3, PCDHA8, HTR3E, TEK, SLC31A1, BTN3A2, OR6C2, SGCG, KCNJ4, ASIC5, SLMAP, ZP3, TRDN, AQP8, IL17RE, KIR2DS4, FCRL6, GJB7, ATP8B1, SLC39A14, VN1R5, OR51E1, PCDHAC2, OR10V1, OR14L1, OPN1SW, SLC2A13, GPR62, ITGB7, OR6C70, GPR174, LRP4, SELPLG, PTPRO, RAMP3, ABCG1, FREM2, CLDN16, GPR26, UPK2, TSPAN9, ABCG2, OR8A1, SEMA6C, HSD17B7, SLC2A9, PTPRG, SLC36A2, CLDN11, OR1I1, SLC35A1, TGFA, OR5M10, CLSTN3, OR6K6, ANTXR2, SCN1B, OR51S1, ATP6V0A1, OR56A4, OR3A2, LHFPL5, KIRREL1, SIGLEC16, OR52E8, TFRC, GPR52, CCKAR, TBXA2R, OR4N2, FFAR3, CXCR5, ERVFRD-1, PLSCR4, OR10AC1, CLEC1B, GPR19, OR51A4, ADGRL4, HLA-DPB1, OR8I2, SLC16A10, OR9A2, SLC9A4, ERBB2, ENG, LAT, OR4S2, FGFR2, MCHR1, AQP4, OR5C1, OR51A7, CLDN9, DAGLA, VIPR1, LAX1, CALCR, BCAM, CORIN, MRGPRE, OR14A2, ST14, KIR2DL5A, OR7E24, SSTR2, GPR135, SMO, PCDHB6, CLDN6, PRIMA1, TRPC6, AMN, OR5AR1, OR9G9, SCN3B, ENTPD3, CD226, ITGAV, GPR37L1, OR5K2, CYSLTR2, SLC4A7, SCN2B, PCDHGA6, TM4SF20, ITGA7, CATSPER1, RHBG, SGCZ, OR6C76, STX6, CD9, ANO5, RXFP3, OR6Y1, VAMP1, SLC22A11, MRGPRX1, OPALIN, CACNA2D1, ST6GALNAC6, GPR176, PCDHB11, SLC22A1, OR4X2, S1PR1, HTR3D, CXCR1, GABRB3, CD69, KCNJ6, OR4Q2, OR51B4, SLC23A1, SLC6A11, CD320, OR13G1, CDH20, ATP11B, CLCN5, SLC2A8, FUT1, CDH1, GPRC5C, PCDHGA3, OR2A25, PCDHGB6, GRIA3, APLP2, CHRNA5, OR4M2, OR5AU1, KIR3DL2, DYSF, GPR141, KCNMB4, APH1A, CHRM5, OR8B4, TAS1R2, OR10H4, MMD, FPR3, TSPAN13, KCNMB3, LRIG2, ITGA11, TRPV5, PANX2, AMIGO1, DSC3, OR56A5, MFSD2A, CD40, PTAFR, OR1N2, SLC30A5, LPAR6, OR10H3, SMIM23, BDKRB1, OR10G4, KCNK2, COL17A1, ADGRB1, HAS2, PCDHA5, SCARA5, GJB5, OR9K2, TCIRG1, GPR150, SELE, NLGN4X, OR4K3, ABCC11, TLR9, KCNG3, KCNK17, ADORA2A, ADGRG7, C3AR1, SLC8A1, SLC1A7, IZUMO3, KLRB1, OR10Z1, VAPA, SLC22A13, HLA-DQA2, ASPH, HLA-DMA, BDKRB2, OR6X1, FZD7, CACNA1G, KCNK9, KCNK5, HPN, ATP1B2, OR5T2, TAS2R46, KISS1R, GABRB1, OR51E2, GPR68, KLRF2, PKD2L1, OR9A4, GIPR, TRPC3, PCDH18, MUC1, OR5M3, NCAM2, TMPRSS11E, TAAR5, DCBLD2, ADRA2B, VN1R3, KCNC4, CXCR4, LRRC4B, OR13D1, UMODL1, TRPM4, TACSTD2, NRXN1, OR2V2, HCST, TNFSF4, COMT, MUC17, GPR61, ATP10A, SLC6A15, PLXNA2, TAAR8, SIGMAR1, BSND, OR6A2, GPR22, GPR84, ITGB4, SLC5A3, PNPLA2, GLP2R, TACR1, MST1R, RXFP1, IL7R, CCR7, ABCG5, KLRK1, SLC34A1, MICA, SLC2A5, SCNN1B, OR4N4, KCNH3, CD300LG, FAT1, CLDN3, KCNH7, SCNN1G, KCNQ2, SLC7A1, OR2T35, OR52I2, B3GNT3, OR5D18, JAM3, LTB4R, FLT1, ATP8B2, SDC2, CDCP1, DIO3, OR2L8, TNFSF8, ENPEP, ADAM11, HLA-DQB2, MRGPRF, ADGRF1, TNFSF14, LGR5, TLR10, OR2S2, DLL1, OR2T29, AQP1, SIGLEC6, LRRC26, CYSLTR1, TMPRSS11D, ALCAM, SLC24A3, MPZL1, CHRNB4, SLC6A20, ABCC6, OR6C68, ATP2B1, SLC27A5, SLC16A9, ITM2B, MMP16, KIR3DL1, FAT4, OR52J3, SLC16A1, ROR1, C5AR2, GABRG3, SLC22A2, OR9Q1, VN1R2, OR12D2, OR51M1, GJC2, NTSR1, HTR1E, OR11H7, OPRD1, SPPL2B, RTN4, CACNA1C, GRID1, FFAR2, ADGRE1, EVI2B, SCN8A, BEST1, NPFFR1, KLRD1, CD300C, CRTAM, KIR2DS1, ATP4A, PROKR2, ITGAM, SLCO2A1, MICB, ITGA2B, SLC4A4, OR4M1, AGTR2, CATSPER3, OR9I1, ADAM10, OR8H1, ADAM17, EPHA7, GUCY2F, CDHR3, OTOF, KCNH4, CD86, OPN1LW, OR10K1, CRIM1, CNTNAP1, VN1R4, TNFRSF17, GPR25, OR8B8, OR2M2, PCDHGA4, SLC44A5, OR51I2, IYD, TAAR1, OR2A12, SLC22A6, CD276, OR52E1, CSPG5, AQP10, OR8D2, CD72, ANO9, BCAP31, TRPM2, ATP7B, OR2J3, SLC6A8, DCHS1, SIT1, FCGR2A, CLDN25, GJB3, OXGR1, PKD2, ADCY3, UPK1B, SLC5A5, SLC12A9, PDPN, CATSPERD, RTP1, SLC9A3, GRIK2, P2RX7, SPPL2A, IL3RA, GPR160, NLGN4Y, ADGRL3, OR2H1, GABRB2, SLC39A4, PCDHB16, OR11H1, ADAM2, TRABD2A, DCC, EGFR, TRPC7, NCOR2, CD27, TMPRSS11B, STX1A, BRS3, OR10J1, PSENEN, KCNJ13, PCDHGB7, GRM2, PTPRE, SLC6A7, LRFN3, FAS, KIR3DL3, OPRK1, NMBR, NOX1, YIPF3, OR4K17, OR8B3, NETO1, OR8S1, F3, OR7D4, TMPRSS7, OR7A10, SLC24A2, ENTPD6, GUCY2D, SLC2A11, GPR20, SMIM9, TGFBR2, SLCO2B1, KIR2DS5, CSF2RA, IL1R1, ROR2, SSTR4, TNFSF12, CALCRL, SLC39A8, OR52M1, ITGA1, FCGR3A, GRID2, KCNJ11, AMIGO2, SLC12A5, CD22, BTC, PTPRZ1, STX8, CD163, PARM1, GPR85, TRHR, RXFP2, FZD9, MMP14, OR2T34, KCNMB2, FXYD6, CDH6, NCMAP, ICOSLG, ASGR1, FNDC4, CDH16, PANX3, S1PR2, OR2L2, ADGRA1, IGSF8, CELSR2, KCNA6, OR2B11, CACNA1I, FXYD1, IL17RB, APLNR, PTGDR2, AGER, EPOR, TIE1, NTSR2, GYPB, ITGAE, OR9G1, OR1S2, GRIK1, KCNJ2, ATP12A, MUC15, HLA-DRA, HLA-C, ABCB1, PTK7, FPR2, SLC16A7, PCDH7, KCNT2, SIRPB1, IL1R2, OR2L13, TAS2R4, OR10W1, OSMR, GLRB, OR13C8, LYVE1, MIP, EPHB1, SIGLEC10, OR2AT4, SLC4A9, CDH4, TMPRSS11A, CD164, LAT2, TM4SF5, OR5B21, BTLA, KCNS3, OR8D1, ABCC3, OR5V1, NGFR, ADGRA3, OR4D2, CLDN4, SLC41A2, PRRG1, CLMP, CLDN8, IFITM1, CACNA1B, MS4A2, ZP2, SLC3A2, DSG2, LGR4, PCDH11X, CHRNA6, GJD2, PTH1R, OR10T2, NIPA2, IL13RA1, OR5B17, ABCB11, P2RX1, SLC71A2, ADCYAP1R1, TTYH1, NLGN3, LAMP2, ADGRB3, P2RY10, SGCB, GPR12, TMEM97, CLSTN2, ABCC2, CDH7, ACE, IGF1R, OR51F1, CDH9, AGPAT3, CD82, KIR2DS2, OR5I1, KIT, PTPRH, GHR, OR9G4, DPP4, PTGER1, ADRB1, PTPRF, CD300LD, CLDN5, PLA2R1, KCNA1, OR8B12, OR14J1, TNFRSF10B, CD163L1, CATSPER4, HCAR3, KCNV2, ATP1A1, OR6C1, NCR3LG1, DSC2, OR10AD1, OR1E1, ZFYVE27, AGTRAP, SLC3A1, TREM1, SLC17A5, PCDHA11, PDGFRB, OR6K2, TAP2, MAS1, PCDHB13, GJD3, PCDHGC4, TMPRSS2, ADGRD1, IFNGR2, NCR2, HCRTR1, KCNJ10, IGSF6, HLA-F, KCNK18, SLC6A3, HM13, GLP1R, SLC28A1, CLDN15, KIR3DS1, SORL1, CACNA1S, EFNB3, PCDHGC3, SECTM1, SLC19A3, OR10K2, RHAG, ERMAP, NPY1R, SPG11, FZD2, CDH22, GABRR1, SLC1A2, FKRP, OR5T1, CDH23, HCRTR2, POPDC1, GPR65, ANKH, CD300E, SCN1A, RGR, HEG1, SLC5A9, OR1K1, GGT6, DRD5, OR51V1, CD300LB, OR2A1, OR4C6, GABRD, SMAGP, KIRREL2, NPY2R, OR13C4, GLRA3, CD40LG, NRP2, ITGAL, CADM1, FRAS1, ADGRV1, ATP1A3, KCNG1, TNFRSF9, HLA-DQA1, CALY, SLC8B1, GJA9, PCDHA3, KCNC2, P2RY12, NPC1L1, SLC20A2, ACSL1, DYNAP, ADORA2B, OR2Z1, GNRHR, OR5K4, CCR1, KCND3, XPR1, CD84, KCNQ1, OPN4, GABRA2, CLEC5A, BTN3A1, SYT15, CCR9, INSRR, SCN7A, PTPRK, P2RX4, SLC39A1, PAQR8, CLEC2A, PTGER2, AOC3, OR4E2, GJB4, KCNA3, SLC16A3, VAMP7, OR14I1, ADRA1A, OPRL1, CAV2, CHRNA2, MEP1A, F11R, RELL1, TNFRSF11A, SLCO6A1, SLC8A3, OR13C5, SYT2, SSTR1, GRIN2A, SIGLEC1, P2RY13, OR5M11, SIRPA, OR10X1, PRLHR, OR4A47, STAB1, ITGB3, CD37, RHO, CD247, ICAM1, CXADR, CACNA1H, RXYLT1, CHRNG, EDA2R, ADAM28, ICAM3, CDH18, TSPAN15, ESAM, HLA-E, SLC6A13, LPAR2, CD81, PGAP6, OR56B2, TLR1, MRGPRX3, ITGB5, DSG3, USH2A, P2RX2, UNC5A, SEMA5A, OR4D10, ATP1B1, GOLM1, TMIGD2, NOTCH2, OR1A2, LDLRAD4, QRFPR, OR1L1, DSCAM, KCNB2, GPR151, OR11H6, CLDN7, SYNDIG1, CAV1, GPR82, MARVELD1, SLC6A2, FGFRL1, CD38, SLC51A, OR4A15, MCAM, HTR3A, F2RL1, OR52L1, MPL, PCDHGA5, OR2F2, LILRB1, EPHA3, IL18R1, SLC30A10, TNFRSF13C, RABAC1, CNGA3, ADRA1B, OR5L2, FXYD3, FCER2, MS4A1, SLC7A2, OR2A7, OPRM1, SLC26A7, LRRTM3, VSTM4, MC4R, MGAM, MERTK, F2R, NOX4, GRIK4, KIRREL3, PTPRB, ADGRL1, ADIPOR1, SLC30A3, PROM1, SLC26A8, IGSF11, ITPR2, OR2G6, ADAM12, OR4B1, CCR2, CD7, PTPRM, GPM6A, CD1B, ILDR1, SORT1, OR4N5, SLC12A3, FGFR3, KIAA0319, OR6K3, TMED1, FZD3, SLC16A14, OR4S1, LRP5, DSCAML1, VAMP3, OR51B6, CDHR1, PCDHGC5, SLCO1B3, CD207, DLL4, TREML1, SLC39A2, KCNJ1, KCNE5, ENPP3, ATP6AP2, CXCL16, ADGRF4, OR2C1, PLSCR3, SLC22A4, MARCO, ACVRL1, SLC4A5, OR52B4, P2RX6, INSR, NOTCH1, GPR31, ABCG8, ATP2B3, PCDHGA2, TRPC1, KCNK4, PDCD1LG2, GJA1, LPAR4, SEMA4D, SLC7A6, OR4K1, PVR, TLR6, PCDH15, ISLR2, CLDN17, FCGR1A, EPHA4, OR2F1, PCDH10, GRM3, GABRR2, OR10G2, NLGN1, SERINC3, SYT1, CCRL2, KIR2DL5B, GPR157, KCNH1, SLC16A11, MTNR1B, PCDHB3, SLC1A5, SLC4A8, PCDHGA8
